Paper: PMC7246068
Source: Rummagene, which extracts columns of genes from supplementary tables. Genes are given as human symbols even where the study used another organism, and not in the table's order.

Column: rrz097.nxml--Gene
Caption: were selected and prepared to analyze the changes in the hippocampuses of offspring rats (**Table 2**)  Table showing the primers used for RT-PCR assaysNMDAR1NMDAR2ANMDAR2BNMDAR2CNMDAR2DNMDAR3ANMDAR3Bβ-Action
Genes (7): GRIN1 GRIN2A GRIN2B GRIN2C GRIN2D GRIN3A GRIN3B
